Paper: PMC9909407
Source: Rummagene, which extracts columns of genes from supplementary tables. Genes are given as human symbols even where the study used another organism, and not in the table's order.

Column: fonc-12-1061832.nxml--Gene_names
Caption: according to their pigmentation state, the number of differentially expressed proteins increased ( Supplemetary **Table 1**)  Top 10 up-regulated proteins in amelanotic melanoma compared to highly pigmented MNT1 cellsANXA1AHNAKHIST1H1BFABP5MCAMHIST1H1DS100A6MYOFMVPLGALS1
Genes (10): AHNAK ANXA1 FABP5 H1-3 H1-5 LGALS1 MCAM MVP MYOF S100A6
